Gene lists read by software from the paper's tables and supplementary files (Rummagene). Names were converted to human gene symbols, whatever the organism studied; row order is not kept.

Genes (9): PDK4, PALD1, S100A3, EHD2, PPBP, AK5, SULT1B1, CKB, CLEC10A
Column: JCMM-24-9786.nxml--Gene_symbol
Caption: To identify possible lncRNAs and mRNAs participated in the differentiation of osteoclasts, 17,**2**  Top 10 differentially expressed mRNAs in the expression profile (monocyte vs osteoclast)ENA‐78PDK4SULT1B1S100A3PALD1AK5CKBEHD2CLEC10APPBP

Genes (13): PPBP, CXCL5, CLEC10A, CKB, S100A3, SULT1B1, PDK4, TRAP, AK5, GAPDH, EHD2, CTSK, PALD1
Column: JCMM-24-9786-s001.docx-0-Gene_Name
Caption: calculated using the 2−ΔΔCt method. Primers for all the genes are available in Table **S1**  Appendix S1  Click here for additional data file

Genes (5): CERK, HSPA5, FCN1, TIMP2, LIMD1
Column: JCMM-24-9786-s001.docx-1-mRNA
Caption: calculated using the 2−ΔΔCt method. Primers for all the genes are available in Table **S1**  Appendix S1  Click here for additional data file

Paper: PMC7520269
